Paper: PMC4713364
Source: Rummagene, which extracts columns of genes from supplementary tables. Genes are given as human symbols even where the study used another organism, and not in the table's order.

Column: tpj201551x3.xls-SNPs_in_candidate_Genes-Supplemental_Material
Caption: Click here for additional data file
Genes (16): ABO, ACE, AGTR1, BDKRB1, BDKRB2, CPN1, CPN2, MME, NOS1, NOS2, PTGER2, PTGER3, PTGER4, PTGES, PTGIS, XPNPEP1
